Paper: PMC7289077
Source: Rummagene, which extracts columns of genes from supplementary tables. Genes are given as human symbols even where the study used another organism, and not in the table's order.

Column: v1.xml-Table_1-Homo_sapiens
Genes (44): NDUFV3, NDUFV2, NDUFB3, NDUFA5, NDUFAB1, NDUFA8, NDUFB7, NDUFB9, MT-ND3, NDUFA11, NDUFA9, NDUFA3, MT-ND5, NDUFS8, NDUFS7, MT-ND4L, NDUFA7, NDUFS6, NDUFB10, MT-ND2, MT-ND1, NDUFB5, NDUFB6, NDUFB1, NDUFV1, NDUFA10, NDUFB8, NDUFA1, NDUFS2, NDUFA12, NDUFB11, NDUFC2, NDUFC1, NDUFS4, NDUFS5, MT-ND4, NDUFB4, MT-ND6, NDUFS3, NDUFB2, NDUFS1, NDUFA6, NDUFA2, NDUFA13

Column: v1.xml-Table_1-Bos_taurus
Genes (28): NDUFS8, NDUFA7, NDUFA13, NDUFB9, MT-ND1, NDUFA2, NDUFA6, NDUFB5, NDUFB11, NDUFA12, NDUFA5, NDUFB8, NDUFB1, MT-ND6, MT-ND3, MT-ND4, MT-ND2, NDUFC1, NDUFB2, NDUFB4, MT-ND5, MT-ND4L, NDUFA1, NDUFA11, NDUFB10, NDUFS7, NDUFA8, NDUFC2
